Paper: PMC9523675
Source: Rummagene, which extracts columns of genes from supplementary tables. Genes are given as human symbols even where the study used another organism, and not in the table's order.

Column: CTM2-12-e1036-s008.docx-0-Gene
Caption: on CFX Connect Real‐Time PCR system (Bio‐Rad, USA). Primers used are listed in Table **S1**  Table S1 The names and sequences of primers used in qRT‐PCRexperiment GENE  Click here for additional data file
Genes (14): CCL1 CCL17 CCL24 CXCL13 CXCR4 GAPDH IL10 IL4 MMP13 MMP3 MMP8 MMP9 MRC1 TIMP1
